Source: Rummagene, which extracts columns of genes from supplementary tables. Genes are given as human symbols even where the study used another organism, and not in the table's order.

Genes (16): ACKR2, AJM1, CSH2, DEPDC1B, EBLN2, ELP2, GAPDH, LRP1, PGBD2, PPP1R13L, PTPN2, PUM2, SH2D5, TMEM183A, TTC9C, ZNF333
Column: mmc1.docx-0-GeneName_1

Genes (17): ASPRV1, BTBD2, CKAP4, DDIT3, ERCC2, GAPDH, KIF17, MOCOS, PAPPA, PDE4D, PHPT1, PPFIA4, SZT2, UBASH3B, USP53, VPS53, ZNF662
Column: mmc1.docx-0-GeneName_2

Paper: PMC11471197
